Paper: PMC11861308
Gene lists read by software from the paper's tables and supplementary files (Rummagene). Names were converted to human gene symbols, whatever the organism studied; row order is not kept.

Column: 41698_2025_816_MOESM2_ESM.xlsx-SD7-Validation_results_bulk
Genes (86): MS4A10 NOS2 LRRC19 CLCA1 GUCA2A ATOH1 SLC39A5 GALNT8 RBP2 DMBT1 SLC2A5 SLC52A1 TGFBR3L GCG CYP3A4 NR1H4 EFNA2 CASP5 SLC28A1 CLDN3 RNF186 SLC51B MLN GPD1 NLRP6 ABCG8 ANXA13 CEACAM20 SLC13A2 HKDC1 ADGRG7 CDX1 SLC6A19 MALRD1 ZG16 MME ADH4 HOXB9 CLCA2 SLC7A9 C3orf85 GIP OLFM4 ACE2 TINAG PLA2G2A CCL25 TM4SF20 CPS1 DSG3 MEP1A ONECUT2 ADGRG4 MEP1B ANPEP FABP1 PRAP1 ABCA4 ERICH4 ABCG5 CYP4F2 PLA2G12B APOC3 GUCY2C GIMD1 BTNL3 CA7 GBA3 IGSF23 SLC17A4 CHP2 FLVCR2 CHST5 XPNPEP2 MOGAT2 CYP2B6 MYO7B SLC2A2 TUBAL3 CDH17 VNN1 SLC30A10 MTTP C5orf52 ADH6 TBX10

Column: 41698_2025_816_MOESM2_ESM.xlsx-SD8-Pseudobulk_results
Genes (457): PHGR1 TXNDC17 S100A16 SLCO2B1 MYRFL TMEM120A CPT2 PFKFB2 CDR2L SEMA6A FABP1 BAIAP2L2 SMIM31 SPON1 TMEM150B OTC CIB1 SGPL1 TLDC2 PAG1 RNF186 TM6SF2 DQX1 ADIRF SERINC2 FBXL6 PLCB3 ANXA2 MARVELD3 TMEM139 LRATD1 CD55 APOB PIGR PREP LRRC75A DYNLT1 MAD2L1BP FAT1 FASTKD4 GFER REG4 TTC38 MATN2 GCNT3 SI CPS1 H2BC9 CLDN4 RBP2 FHIP1B DOK4 HNF4G MALL GK SOD1 ASS1 NIPA2 ADH4 GCLM TMEM164 BAX XRCC4 RSPH1 INPP1 PPP1R14D BLCAP UPP1 ARRDC4 LZIC HSD17B11 CISD3 AP1S1 HMGA1 TMPRSS15 OGDH CDS1 FAHD1 KHK AGPAT2 RGS2 ACY1 EPCAM TMEM45B PSME1 MYO1A CES2 MTMR11 SDHA BTNL8 SGPP2 FCGRT GSKIP ASB13 UQCRC1 SLC67A1 YBX2 ACOT7 CORO2A CLCN2 ITPK1 AKAP19 CFTR PCK1 SMIM24 PPP1CC PCSK5 MICOS10 CLDN3 SCCPDH ACP3 ENO1 SULT1A2 TM4SF5 SACK1B REEP3 DGAT1 SUCLG1 ASL NPC1L1 TBX3 PRXL2B CTNNB1 KLK1 DMBT1 BHLHE41 GDPD2 EPHX2 EXT1 FAM32A SLC46A3 NAT2 MLN GUCY2C MYO7B DGKQ TPMT ACADS SERPINB1 SLC39A4 PEPD GRTP1 CDCA3 CASP6 B3GALT5 CDKN2B TNFRSF11A ETHE1 CBLC ANKRD40CL SLC5A1 SLC25A24 ARPC1B HEPH HKDC1 MOB3B TFAP2A PSME2 CTSA XDH PKP2 TRIM36 C11orf86 SH3BP1 LACTB2 GJB1 KCTD1 ACHE LETM1 CYC1 TMEM229B EPPK1 PANK3 GUCD1 UGT2A3 OLFM4 TMEM168 NCOA4 CRYBG2 REEP6 TMEM253 GPR153 VDAC2 LMTK1 GPT CDHR5 IL2RG NR5A2 SELENOW PRR15L ADCK5 MOGAT2 CDX2 MTCH2 TFPI TRIM15 CRYL1 CYB5B HTR1D COX6A1 ATP5MC3 XPNPEP1 OTOP3 GRIN2D MNMIP1 ADH5 ANO9 TMEM170A NT5E IL32 RAB11FIP4 S100A14 CLDN15 PBLD AIFM2 PGAM1 PHLPP2 ATP2B1 EFNA2 CAMK2N1 ANXA4 GNA11 GPRC5A PAQR3 ITGA6 SIAE ADH6 SLC33A2 PYCARD KRT20 TRPM4 ZBTB7B SULT4A1 SULF2 PCK2 TMEM53 TPCN1 AOC1 IL22RA1 CD9 CDH17 VNN1 CCND2 NDUFA9 TP53I3 AGPS DHRS11 VDR SLC6A19 MUC12 LGALS3 MBOAT7 ETS2 MPST PPIP5K2 SLC37A1 NR1H3 NIT1 CDC42EP5 ACAA1 SLC39A5 ADGRG7 MACC1 TDRD7 SLC5A9 NAPRT MAST3 ANPEP FUT3 SERPINB6 PPARGC1B SLC26A3 MGAT4B MDK ATP7B RAVER1 SLC6A20 HSD11B2 CAMK2G ZDHHC12 EXOC3L4 FKBP1B PRSS3 GSTK1 TM4SF20 BRI3BP EPHB2 GOLT1A ACE2 STRADB HNF4A C1orf21 MAST2 TNFRSF12A DGKA SLC25A15 IDH3A ANTXR2 MMP15 MYO1D CLRN3 ACBD5 MUC17 VIL1 SLC4A7 NPNT CRYBG1 AGMAT ANK3 GPD1 SRI UGT1A1 COX6C ALDOB MICAL3 RAB3B CCL15 MS4A8 FABP2 PNP CMAS TOMM40L LYN B3GNT8 UNC13D MAOA SLC3A1 KDM1B HOXB13 SLC7A9 MUC2 FUOM LGALS4 DDC SULT1A1 MGAM2 MOGAT3 S100A10 OAT GSK3A RAB5IF SDHB TTLL6 MISP ONECUT2 HSD17B2 STARD5 H2AC13 TSPAN8 PDSS1 TP53I11 HTATIP2 MUC13 URGCP GLS PLGRKT SERPINB5 ATRN ENTPD8 PPARA LPIN3 MYO15B VDAC1 SLC25A37 TMEM184A HADHA DPP4 ITLN1 CEACAM1 ETFB ST14 PRR13 CHP2 ANKS4B CLCA1 CC2D1A ATP6V0A1 ENTPD7 MON1A DECR1 AHCYL2 CDHR2 PRELID3B CAPN15 PRKCZ PPP1R16A NHERF1 TRIM54 PDZK1 TOP6BL GABRE ABHD11 TXN RHOD PON2 SEMA4G RTCB MAP2K2 CDX1 MYB PRAP1 PLS1 MFSD2A ZG16 NAGS AIMP2 AFG3L2 CXCL16 NHSL1 ACAA2 PLEKHG6 ARL4A EIF6 MYH14 GPA33 MEP1A GALM LAPTM4B BTNL3 PTPRF TMT1B MUC3A THOP1 RCAN1 GDA ACSL5 PLD1 FLVCR2 PKP3 YWHAB SPHK2 SLC28A2 AMN SPPL2A SPINK4 BPNT1 NR1I2 TPD52 EPHA1 SLC13A2 CDH1 ANXA13 DACH1 NCLN TFRC KBTBD11 SLC35G1 ACY3 CLDN7 ATP1A1 A1CF NUDT16 PEX26 STAP2 TFF3 SULT1E1 KIF13A

Column: 41698_2025_816_MOESM2_ESM.xlsx-SD9-Unnamed_1
Genes (37): CPS1 ACE2 ANXA13 FABP1 ADGRG7 ADH4 MLN RNF186 ADH6 ANPEP SLC7A9 TM4SF20 FLVCR2 GPD1 CDX1 EFNA2 SLC13A2 BTNL3 OLFM4 SLC39A5 CLDN3 CHP2 DMBT1 MEP1A CDH17 ONECUT2 RBP2 TFF3 MOGAT2 HKDC1 MYO7B ZG16 CLCA1 PRAP1 VNN1 SLC6A19 GUCY2C
